Paper: PMC3244034
Gene lists read by software from the paper's tables and supplementary files (Rummagene). Names were converted to human gene symbols, whatever the organism studied; row order is not kept.

Column: JEM_20111680.nxml--Unnamed_0
Caption: type III IFN family in European and Asian populations (Fig. 4, Fig. 5, and **Table 2**)  Sequence-based neutrality tests across the 27 genes encoding the IFNs and their receptorsGeneTYPE I IFNsIFNA1IFNA2IFNA4IFNA5IFNA6IFNA7IFNA8IFNA10IFNA13IFNA14IFNA16IFNA17IFNA21IFNB1IFNEIFNKIFNW1IFNAR1IFNAR2TYPE II IFNIFNGIFNGR1IFNGR2TYPE III IFNsIL28AIL28BIL29IL28RAIL10RB
Genes (27): IFNA1, IFNA10, IFNA13, IFNA14, IFNA16, IFNA17, IFNA2, IFNA21, IFNA4, IFNA5, IFNA6, IFNA7, IFNA8, IFNAR1, IFNAR2, IFNB1, IFNE, IFNG, IFNGR1, IFNGR2, IFNK, IFNL1, IFNL2, IFNL3, IFNLR1, IFNW1, IL10RB
